Paper: PMC12390377
Gene lists read by software from the paper's tables and supplementary files (Rummagene). Names were converted to human gene symbols, whatever the organism studied; row order is not kept.

Column: vetsci-12-00772.nxml-Table_4-Cytokine
Genes (11): IL10, IL15, IL17A, IL18, IL2, IL27, IL33, IL4, IL5, IL6, IL7
